Paper: PMC6763565
Gene lists read by software from the paper's tables and supplementary files (Rummagene). Names were converted to human gene symbols, whatever the organism studied; row order is not kept.

Column: fped-07-00385.nxml--Gene
Caption: nine variants of uncertain significance in the ALK, EGFR, ERBB2, ERBB3, KIT, and PIK3CA (**Table 1**)  Tumor genetic profileBRAFALKEGFRERBB2ERBB3KITKRASPIK3CA
Genes (8): ALK, BRAF, EGFR, ERBB2, ERBB3, KIT, KRAS, PIK3CA
